Gene lists read by software from the paper's tables and supplementary files (Rummagene). Names were converted to human gene symbols, whatever the organism studied; row order is not kept.

Genes (5): BTC, EGF, EGFR, TGFA, YAP1
Column: ijbsv21p0001s1.pdf-2-Name

Paper: PMC11667820
